Paper: PMC12040235
Gene lists read by software from the paper's tables and supplementary files (Rummagene). Names were converted to human gene symbols, whatever the organism studied; row order is not kept.

Column: ppat.1013111.s007.docx-1-MDSC
Genes (5): CD14 MME CD274 CD33 PDCD1
